Source: Rummagene, which extracts columns of genes from supplementary tables. Genes are given as human symbols even where the study used another organism, and not in the table's order.

Genes (6): COPA, COPS3, FLCN, GTSF1, IPMK, MTSS1
Column: fgene-11-00243.nxml--Candidate_or_nearest_genes
Caption: of GWAS results of ADG are shown in Figure 1A. Both 20 significant SNPs (**Table 3**)  Information on significant SNPs associated with ADG, ADFI, and RFIIPMKCOPAMTSS1FLCNCOPS3COPS3NT5MGTSF1

Genes (47): ABI3BP, ACSF2, ADAMTSL5, AKR1D1, BTG1, CA4, CACNA1D, CALR, CDK18, CEP78, CHAC1, CHADL, COL18A1, CREM, FETUB, GALE, GJB1, HBE1, HMGCL, HSP90B1, HSPA5, HYOU1, IGLL1, LEAP2, LPL, LTC4S, LUM, MAOA, MOSPD1, NHSL3, NPAS2, PAICS, PCK1, PCSK4, PER2, PPAT, PSAT1, PTDSS1, RASD1, RETSAT, RHOBTB1, SERPINF1, SIK1, SLC6A12, SPP2, UGP2, VWA5B2
Column: Data_Sheet_2.xlsx-Table_S2-Unnamed_1
Caption: Click here for additional data file

Paper: PMC7147382
